Source: Rummagene, which extracts columns of genes from supplementary tables. Genes are given as human symbols even where the study used another organism, and not in the table's order.

Genes (18): MYD88 TLR2 IL10 TLR7 TLR1 TLR8 TICAM1 NFKB1 TLR4 TLR5 TLR9 IRF3 TRAP IL6 TLR3 TLR6 TLR10 MIF
Column: JRI-21-231.nxml--Gene
Caption: control (p<0.05). The fold change and exact p-value of each gene are shown in **table 3**  The fold change and p-value of each geneTLR1TLR2TLR3TLR4TLR5TLR6TLR7TLR8TLR9TLR10MYD88TRIFTRAMTRAPNF-kBIRF3INF-βIL-10TGF- βIL-6IL-8MIF

Paper: PMC7648869
